Paper: PMC3459422 (part 3 of 8)
Source: Rummagene, which extracts columns of genes from supplementary tables. Genes are given as human symbols even where the study used another organism, and not in the table's order.

Column: gmb-35-3-693-suppl1.xls-genes_differential_expressed-Unnamed_23
Caption: derived from the same laboratory and donor animals of the same sex (Table 1). **Table S1 (Supplementary material)**
Genes (2441): WDR72, PPA2, SH3BGRL3, FOXP1, TBC1D30, IFNB1, AIF1L, C19orf12, ORAI2, RSBN1, TTLL5, CHRNA9, RNF182, PDCD5, HAS3, ITGAV, DNAJC12, SLC38A7, YAF2, DPY19L1, ZNF492, ITFG1, GM2A, GAB1, EFS, XRCC5, PTCH1, STN1, ALAD, TACSTD2, SPAG4, UBASH3B, CHML, RBM43, CLDN7, HOXA2, CTSO, AK5, IFRD1, SIMC1, SPRED1, ATL2, ANXA10, NEK6, IFIT1, RBIS, TMEM167B, DNM3, KLK13, ZIC1, EYA1, GSTM4, RNFT1, PCED1A, MED18, TMEM100, CBS, ADGRA2, MBOAT2, EPS8, RGMB, CAV2, PDK4, ANXA6, UBR4, CIRBP, SLC68A1, EGR3, BPNT2, SNCA, ATRNL1, RAB33A, ITGB5, AK7, ACSS2, ZNF846, INO80D, TAC1, IPO4, NAP1L3, EHF, UTP20, COL8A1, BTN3A3, LONP2, GNG11, SH3BP2, ANXA3, ALDH1A1, CHRNA1, YPEL1, NFIB, SOX5, CER1, COL6A1, SURF2, ATXN1, JRKL, PRXL2A, ABI3BP, DHX37, SFN, TGFB2, NNMT, BAHCC1, GLT1D1, GUCY1B1, MCCC2, TBC1D7, MIB2, TBC1D8, LEMD1, PARP9, JUN, PNPLA8, LAMP2, SLC43A1, NMRK1, ERBB2, ERLEC1, CYP39A1, PGM3, TXNRD2, SAMD13, SLC10A4, STS, PWWP3B, GOLGA4, KLF12, SMURF2, CDKN2B, HENMT1, PDLIM3, NUP160, PKIA, RALB, RGS2, PLEKHA3, TGFBI, ARSJ, ARHGEF3, PABPC4L, SFXN3, MED28, SMCHD1, PTPRD, ZNF449, RHBDL3, XPNPEP3, JMY, ULK2, LGALS8, ITGA10, POU2F1, PRRC2C, ARHGEF16, TRIM4, TFPI, GSDME, CEP68, CPNE3, CDK17, IL6ST, DUSP2, RGL1, MACROH2A1, MAP3K20, BCAS3, SLC9B2, CIB1, PLD1, GLIPR1, GRIA3, ACP3, DEMA1, LOXL1, PLP2, ZMYND8, DENND2A, TBC1D15, SLC39A14, LYRM7, EPHA5, ZFP28, ORMDL1, ABHD2, WFDC9, ITFG2, C14orf132, GEMIN4, MOB3A, ZNF280B, ADAMTS12, PRELID2, PREX1, NEK3, HAUS2, DIAPH2, PUS10, UBIAD1, TMEM65, ACSM3, PITX2, FRZB, GLRX, UBE2I, MEIS1, GLIPR2, ING3, S100A16, ARC, NEFL, FIBIN, DCN, ETNK1, ZSWIM7, EPC1, CCSER2, CAMK2N1, RCL1, KLHL22, AJUBA, MAFB, ARHGAP23, CRISP2, TBX3, RBM46, ZXDC, PAMR1, NAGS, MPI, GBP2, RNF135, TGFBR1, PIK3R1, DLX2, RHOJ, HSDL2, MTUS1, ATP7A, NR2F2, UTP14A, ERLIN2, KRCC1, NEURL1B, C1orf94, INVS, ZNF502, SUZ12, PLEKHA2, TMEM132D, LIX1, ZBTB24, PTPN3, LRP10, BMERB1, ACE2, MDN1, DNAJC7, NRP1, CXCL8, MXRA7, CRABP2, CHCHD2, TEP1, PSIP1, CA12, HOXB2, ROBO2, HECA, STEEP1, COL4A2, TTYH1, ZNF436, ZNF823, MCEE, ARMCX4, SVIL, SDCCAG8, IFT57, CDKN2A, PDGFRB, DLK1, VCAM1, ARL2BP, PTPRN2, NIPA1, ZNF25, HSPA2, DHX36, KCTD10, MSX2, HMGCL, BEX5, IFI44, ZNF302, PDE7B, PCDHB16, LRRN3, RBBP4, JUNB, FGFBP3, TRIM16, LIMCH1, HRH1, XRCC6, SHMT2, NT5E, PPP1R17, NPEPL1, TERF2IP, AKR1C1, SLC5A6, PCDH18, PIBF1, MXRA8, TSHZ1, CALCB, ZNF281, TRIM38, SLC4A7, POLR3GL, HNRNPM, CPQ, SOHLH2, NTAQ1, DIP2A, ASS1, SLC14A1, HAPLN3, NEGR1, COG5, CMPK1, LAMC2, DHRS3, IL11RA, SRGAP2C, SLIT2, CLIP4, CHSY3, STARD4, ABHD12B, POT1, DPEP3, TOX2, SAT1, SIAE, SOCS3, TAF13, HOMER1, PHKA1, SEMA3A, GRB7, EDEM1, FAM174A, AMOTL2, NRXN1, TENT5B, SETBP1, HCN4, SLC16A9, NREP, ACTC1, TRMT2B, PAIP1, EGFL6, RPS6KA3, DDX20, ITPRIPL2, SNX5, CD46, PARP16, NLN, CBFA2T2, CERCAM, SLC25A29, TMEM201, BMPR2, TMEM107, GSE1, RPRD1A, THY1, SESTD1, DNAJC6, MTRF1, FUT8, SACK1F, ZNF398, STRN3, UBE2G2, PELI1, LIX1L, LRIG3, NNAT, IRF9, GALNT10, COPZ2, RC3H2, IDI1, RNF144B, NCALD, ATL3, APCDD1L, CD44, SWAP70, UACA, RUNX1, MVP, KYAT3, RASEF, KLHL34, OSGEPL1, OGFRL1, CLASP2, PURG, RARB, GSTM3, PAM, SGCB, ABCA5, SSPN, RNF24, SMAD3, B2M, RTL8C, TMOD3, METTL21A, CTSK, GPALPP1, SLC25A43, LNPK, CEP70, SMPD1, MAT2A, BCOR, FNDC11, PCGF5, MEIS2, COL1A1, TRHDE, CD247, PARD6B, COXFA4L3, TRAPPC10, RB1, KCNG1, TFF1, TLR4, OCLN, ARL17B, NEB, PRDM2, LANCL2, RHOH, ADARB1, TIFA, XKR6, TRPA1, IDH1, SYNC, FBXO8, DAB2, TIPIN, RBM24, F2RL1, TMEM144, PLN, FUBP3, CDH13, TICAM2, PSPC1, LIMS1, G3BP1, ELF4, LRRTM1, AIG1, ZBTB8B, ANGPT1, NIPAL2, AASS, TMEM119, RUFY3, LSR, PDP2, STEAP1, KLHL14, PCDHB15, LTBP1, SDHAF4, TNKS, HACD1, RBM39, GLT8D2, SLC38A1, PLPPR5, PRMT2, MED23, LEF1, CNTNAP1, LDOC1, TGFBR3, SMIM11, SLC3A2, KIAA1549L, TMEM68, RBM14, DNAJC27, FCHSD2, AFF3, CTBP2, FAM24B, GPR143, CR1L, STMN2, KATNAL1, PKNOX2, OLFM1, TYW3, RGS10, PHLDA1, C3orf70, MSMO1, STK17B, SHISA2, PHLDA2, CYTL1, BEND6, DCTN3, FHIP2B, CRTC3, HGF, SIM2, EGLN1, ZNF814, LDB2, C6orf89, ITGB1BP1, RASSF8, COL5A3, NDRG1, FOXD1, DKK3, DRAXIN, TBC1D32, PLGRKT, CTTNBP2NL, GYG2, SLC7A11, IRX1, SHLD1, KATNBL1, IL7R, NPAS2, ST7L, CCDC81, C5orf15, GPX7, PKIB, FAH, SLC46A3, CDC25B, DLX1, MDM2, XRN1, GRTP1, FYTTD1, LACC1, IQCK, ASPH, TWSG1, PDE4D, HHIP, MILR1, TOE1, ENTREP1, MSRB3, ZNF250, COL4A6, RFESD, NLRP1, RTN1, DPF3, FGF2, ZNF587, LAMA4, ZNF264, ITGA4, TMEM87A, H2AC4, TRIM61, CASTOR1, JAK2, TSEN34, MKLN1, QPCT, NID2, TET3, AHRR, PRR16, PON3, SEC62, SCML1, ZHX1, FLRT2, RUNX2, ZBED8, PCDHA6, SYTL5, STX2, NPAS4, PCDHGA3, KANSL1, PDK1, RPL35A, F2R, CEP97, DSEL, GBP3, CGGBP1, CHL1, CARD8, CDKN1A, NSD2, SLC45A4, CSMD1, NEDD4, RGS1, SCARB2, PPP2R3A, SLITRK6, CTBS, SAMTOR, ZNF662, FANCA, SRSF6, CLDN1, IFT80, MPG, LCA5, CD109, CCN1, CALD1, SLC7A5, TBC1D8B, URB2, BHLHE40, ANAPC7, LPAR1, MEGF10, FRMD5, RIMKLB, ZNF148, TPCN2, USP38, RPL31, SERPINE2, B3GLCT, BTG3, KIF26A, DLG5, FLI1, DPY19L4, GEM, TAFA5, ARL4C, KCTD12, TNFSF4, GATA6, DPP10, CYTH2, YPEL5, MRS2, GPSM2, CCDC191, HRK, SEC63, PTGER4, TRIM73, SP140L, HPS1, ME1, COL25A1, ZNF394, TTC33, NUP98, ZKSCAN1, HMCN1, ARNT, PNMA8A, LHX8, NUFIP2, PSAT1, AGPAT3, RAB32, KICS2, LYPD1, MAP2, FOXF1, RBL2, ARIH2, COL5A1, TRAM2, CSGALNACT1, SPINK1, P4HA3, SYT4, COL13A1, CYCS, CHM, DPYD, GABRB1, MLH3, ARHGAP5, GNPDA2, COL16A1, SRPX2, TCF12, CSMD2, ELK3, BBOX1, FZD2, COL6A2, IL13RA1, STXBP5, ABHD6, MEDAG, ANKRD28, DENND4A, COX6A1, EP300, MTARC1, RYR1, MGP, LIMS3, SOX9, PAK1IP1, ITPKB, SOS2, NOTCH1, CNIH3, SORBS2, FGL2, TIPARP, SPRYD7, KDM4C, ZFYVE16, TDG, ZNF624, CALCOCO2, ERICH5, SPATA2L, LRP11, CABP7, GPX8, TPGS2, TTR, TPK1, ZFP37, TSHR, TRPC4, NOP16, LARP6, CSH1, UBAP2L, SLC16A3, ST6GAL2, SHC4, PLAU, ATP7B, STK32B, RIGI, HHEX, ICAM1, RANBP2, COL22A1, PTBP2, ZEB1, C5orf24, MAP9, PKP2, ATF3, SEPHS1, TASOR, DOK3, GXYLT2, PGLS, ENTPD4, NOP56, LARP1B, ENG, DKK2, DLC1, ERCC1, MVK, ADAMTS3, STAMBPL1, JPH4, CDH2, DEPDC1B, CXCR4, BAALC, RBM5, PLAG1, GNL3L, LTBP2, PTGS2, IREB2, HFE, RALGAPA2, STAMBP, ZEB2, ASAP2, BPGM, CCDC80, SLC16A4, GLS, RPRD2, ASPN, GOLIM4, ADCY7, CD248, SMAD6, PCDHB10, RAB2A, CFH, ZNF862, PCDH9, ATP2B4, ZNF518B, QSER1, SLC17A7, SRR, TSPYL5, TEX15, GLMP, FAM114A2, RIPOR2, EMCN, SIK2, DIS3L, SORBS1, CEP112, NUMA1, TET2, DDHD2, PMP22, ATAD2, TNFRSF19, SYNE1, CYP2B6, PWWP2A, NSG1, GAS2L1, DOCK4, BOLA2, KIFAP3, GOLGA5, TRIM33, ZRANB1, MID1, DENND1B, POLH, BICD1, SEC22C, ST3GAL5, GFM1, IPO9, PCOLCE, STX12, AKR1C3, ILF3, CLN5, YPEL2, TCF21, THBS2, ATXN7L1, RAB27A, FGG, ZSCAN9, THAP10, CRYAB, PPFIBP2, SP100, PSMG4, IRAK2, CYBRD1, RECQL5, SNAI2, PDE4DIP, CYP1B1, HMOX1, GALNT5, TMSB15B, PDGFRA, TTLL12, KRI1, SLC1A6, ZNF184, S1PR3, PPP1R3D, IRS1, ZDHHC22, PTGR1, MAN1A1, LGALS1, NUDT7, NEK7, SKIL, FAM110B, FILIP1L, RSPH3, U2AF1, TIPE1, LMCD1, BHMT2, PGGT1B, POSTN, STK16, NR2F1, PCNX1, CCDC66, LRPPRC, ANXA9, SNX13, SLFN11, ING5, MXD4, NFATC4, LRRC17, ZNF117, DEPDC1, CFAP95, GNE, HOXB3, DKK1, ZNF678, ZNF382, CAP2, MECOM, ANKRA2, GLIS3, VAMP4, CEP41, CCNI, PRMT6, DIP2C, CCL2, IER5, CALCA, HCFC2, ACKR3, SPOCD1, MAB21L1, CSGALNACT2, RIF1, ANGPTL2, KLHL5, ACSL1, DCBLD2, SELENOM, ZNF606, GRK5, NID1, PRSS23, CA11, XK, DHFR, CCDC59, KLHDC1, MCAM, SCAPER, EME2, CTSB, BNC2, ST8SIA3, ADGRL4, PNPLA3, TFAP2B, WASF3, PDLIM5, TCF4, FAM89A, TMEM106B, L1TD1, IFFO1, ASXL2, C10orf88, NECTIN1, TNIK, ITGBL1, AEBP1, U2SURP, SEC11C, RSPO3, DNAI2, THSD7A, STARD13, MED6, LPAR6, MBNL2, CEP170, MARCKS, LRP5, GOLM2, TTC8, PRICKLE1, CCDC32, NSD1, FAM124A, PARVA, ARRDC3, EPHA4, DDX19B, EVA1A, KCNJ15, FYCO1, MED8, NCDN, ANO4, APOA1, TCL1A, RCAN2, KANSL1L, ZC3H6, TNFAIP8, MACROH2A2, SSU72, NMT2, CFAP263, TMTC2, BMP2K, EDEM3, NALF1, USP30, RHOU, PRDM16, SEMG1, VMA21, GDAP1, ITGA2, DOK5, ST8SIA1, TIMP2, MDFIC, CAD, TPST1, SFXN5, CNTN1, KIF16B, MMP16, WNT5B, NUP210, SPHK1, BCL6, SOCS5, RAP1GDS1, AMN1, FAM114A1, CHD3, JHY, VIM, KMT2E, DISP1, RNF149, RNF150, DUSP4, ANPEP, NADK2, GPM6B, ZNF177, TMEM87B, MYBL1, DCLK1, LPP, FKBP14, PPIA, GALNT15, THAP2, PTPRE, LGI1, MSI2, API5, UBXN8, MCC, OSMR, APOB, THBS1, TRIB2, MAP7, COL1A2, CAND1, CDC42EP5, KAT2B, LHFPL6, SLC25A37, TMEM8B, ERBB3, PIK3CA, MMP1, EREG, PRPH2, PHACTR2, L3MBTL3, HELB, RLIM, ZNF124, SEMA3C, KCNT2, LPIN1, TCF7L2, SEC22B, CASP7, SH3PXD2A, TNFRSF11A, TMPRSS2, SYNE3, MITF, RABGAP1L, PHC2, PEX11A, IER3, SMAP2, FMN2, CCN4, RORA, TEAD4, FGF5, KITLG, KCNJ16, SDC1, PTGR3, MPPED2, SRF, FOXA3, RPGRIP1L, COL5A2, STXBP1, EDIL3, SGCD, RGS16, SLC7A3, BCL11A, TMEM14A, SETD2, HAND1, LFNG, MAF, LCN1, SH2D3A, PCDH8, C14orf39, GNG12, ENDOD1, FRA10AC1, PROM1, SLC6A15, CAVIN4, ELOVL2, BDKRB2, EHD2, ZNF613, TSR1, SERTAD2, TAF9B, PFKFB4, KIF13A, NOL4L, COPA, UGT8, FHIP2A, UEVLD, PLCB1, INSM1, BBS12, MLPH, MRC2, CYGB, ARL6IP5, SNED1, CCDC125, CRB1, MAML2, CNNM2, ZFP36L1, AKR1C2, TRIM13, SH3GLB1, MATN3, CLCC1, DGCR8, MBNL1, TTLL1, CFI, SLAIN2, RRAGD, PAAF1, RSRP1, VEPH1, EFEMP2, BGN, NCOA7, MAN2B2, TAF5L, PCDHGB6, ITGB1, EPHB2, CEP19, DYNC2H1, ZNF658, PDCD11, PLA2G4A, RASGRP2, TBX2, SPAG9, MBD5, EEA1, SSBP2, GBE1, GLCE, FAM135A, MCM5, RALGAPA1, DAZAP2, GPR161, METRN, NPR3, TMEM37, OTUB2, CAMTA1, WDR5B, ZNF514, RFX4, TANC1, CEMIP, TMED5, HPDL, POGLUT3, TIMP1, MEGF9, FSTL1, DMD, MACF1, ZNF160, PTPN21, PLAUR, CMPK2, DDX28, TSC22D1, DISC1, PPP6R2, C9orf72, WIF1, TGFB1, NRP2, NIBAN2, ABHD10, AHNAK, PTEN, ADAMTS6, PRTG, PTGS1, HSPA9, EFCAB7, UCHL1, CTTN, SLC37A1, BOC, STING1, CEP55, VASH1, ST8SIA2, DACH1, IQCE, ACO2, TMEM50B, PATZ1, RERG, EPHX3, ARHGAP18, COG6, B3GALNT2, SPARC, LTBP4, PIGX, GOLGA8B, CFL2, CD302, THBD, TCAF1, FOS, CD99, ABCC4, SPATA7, FSD1L, TMSB15A, MBP, NMU, TEX14, STX5, LIF, RBBP9, FRMD4A, SNRPN, SSTR2, HERC1, SCG3, SMPDL3A, MARVELD3, MAGEL2, PRAF2, SACS, EIF5A2, ZBTB38, TGM2, B3GNT5, ASXL3, PPM1K, DNMT3A, MCM6, DND1, NUP58, STK17A, SIX1, HES4, LTBP3, BMPR1B, CHD9, FRMD6, MSX1, TANK, CCDC82, ATP6V1C1, XPO7, APAF1, EDNRB, ITGA11, ZNF703, C16orf89, NOL3, C1orf54, CCSAP, PNO1, BCL3, GLT8D1, RBPMS, SLC25A20, MTERF2, KMT5B, PPP6R3, TAGLN, CDKL3, BMP1, FAM43A, SHOX2, L3HYPDH, GUCY1A1, KLHL28, ZSCAN10, ANTXR1, MORC4, ITGA8, RBMS3, NUP153, S100A11, ZFP57, WNT5A, SH3RF3, SLC25A30, TCF7, TRAF4, SCGB3A2, ZNF84, TCHP, TMF1, GRAMD1C, MN1, EBF2, SERPINB9, ELMOD2, MGARP, ZC3HAV1L, POLR2J2, H6PD, KHNYN, TMTC1, AQP1, ITPRID2, RGS20, JMJD1C, FAM110C, PELP1, GSTM2, HTR7, BDKRB1, COL10A1, UGGT2, PLEKHH2, FKBP9, NQO1, BBOF1, LRRN4, PCDHB14, SPECC1, EMP3, RFWD3, ST8SIA4, SOAT1, ATP2A3, PPP1R18, POLR1G, LIFR, ZNF354C, NASP, CYB5R3, TNRC6A, ANKLE1, DLL1, PCDH10, RAB27B, CEP290, RHOC, SLC40A1, TRIM54, ID4, SCAF4, SLFN13, IGFBP5, AMOTL1, DRAM2, AQP4, DNAAF9, PEX6, CXCL6, MAB21L2, REEP3, EGLN3, ZFHX4, PLOD2, TMEM220, PDGFC, TMEM263, RNF146, TBC1D9, LARP1, PALM2AKAP2, EPHA7, SLC39A4, SEC16B, SCARA3, NEDD4L, ZC3H7B, SRSF12, EMP1, TMX3, USP36, TINF2, NBL1, VWA5A, LPCAT2, MKRN2, RGS3, RETSAT, RECK, BTBD7, CCDC50, VRTN, PDXDC1, TSPO, HS3ST1, IGSF9, RHOBTB1, TCEAL1, IGFBP6, TRIQK, ROR1, SPPL2B, POC1B, PCP4, ADAMTS8, CTSF, GOLGA8A, EDNRA, CFDP1, CGNL1, RAB12, IRX2, PAPLN, SCUBE3, ZNF521, GPATCH11, ERBB4, SETD7, CNKSR2, QRSL1, SESN2, PRDM14, NPTX1, PLPPR4, GSTA4, JADE1, OXR1, DCAF10, ZNF572, ARHGEF7, SSR3, DPF1, NMNAT1, PMEPA1, IFI6, MGLL, SIGLEC15, F2RL2, LEFTY1, BNIP3, MBTPS2, PRDM1, SULF2, MAD2L1BP, FBLN1, WDR47, CHAC1, DST, MOXD1, STRA6, KCNE4, RILPL1, MYOF, IFI44L, EPAS1, GKAP1, AGO4, HGSNAT, RP2, ZBTB10, COMT, GSTT1, GPT2, KIF23, USP53, THBS3, RIT2, CIMAP3, SYNCRIP, PLAGL1, ALPK2, SLC16A10, PTGFRN, NUCB2, ESYT2, MFAP4, MAP4K5, SNX16, FAM149B1, CYP2U1, PLAT, FOXG1, SLC35B3, TANC2, SEC24D, KBTBD8, ZMAT3, TPM1, RASSF4, CD36, BIK, ZMAT4, AHI1, ZNF404, SOX11, VAC14, MIX23, GREM1, TCEAL7, ZNF610, PMM1, SMAD4, PPRC1, GBP1, KDM3A, MT1M, NXPE3, ERVH48-1, PSMD7, ME3, GRB10, FBLN5, MRPL2, EFEMP1, PRKAR1A, HDAC8, SRGN, NFIC, ATP8B3, FOXD3, EPB41L3, CYYR1, SLITRK4, CLDN23, S100A13, RNASE4, BIVM, CTHRC1, ZNF623, EBF3, NEDD9, NTRK2, TM4SF1, IRX3, FAM13A, VHL, KLHDC10, NET1, TUSC1, CRHBP, ARHGAP15, ANTXR2, PTX3, TBC1D23, AHR, RXRB, CA4, DHRSX, TIMP3, OPN3, PRR14, TCOF1, KIAA1755, IGFBP7, IER5L, PSMB4, FILIP1, CCDC169, CXCL1, C12orf76, SLC16A14, VPS37A, FKBP1A, HTRA1, B3GALT1, STAT1, NCEH1, COCH, EIF5B, EIF2AK4, ZNF114, INPP4B, HSD17B11, PAX3, MAST4, SEMA5A, EGR1, RIPK4, LGALS3, RAB22A, CLMP, NKAP, FBXL20, FZD1, TGFBR2, ZNF107, IDS, PRRX1, CP, HABP4, ADAM12, EXT1, LRRC8C, CORO2B, MEX3B, SENP7, CCDC86, UCMA, TSPAN12, MLLT11, S100A4, CRIP2, SPIDR, EIF4G3, ANG, PTCD3, PXDC1, SERTM1, KANK2, MICAL2, GNB4, SORCS1, FKBP10, CCNG2, SKIC3, IL11, FRAS1, ADGRG1, RRP1, COMMD3, LOX, SPATA13, SALL3, DIO2, TCERG1L, ZNF226, SIX4, RIN2, RNASE1, SRPX, CXCL5, TPD52L1, ZNF791, PRKDC, NIP7, COL15A1, PPP2R5C, GSPT1, KLHL4, LXN, CBX5, EID3, TNFRSF21, SPON2, SERAC1, DYNLT3, HOXA3, NAV3, SEC23A, JADE2, ID1, IFIT3, CNOT3, TAF1B, GNG2, GALNT2, BNIP2, TMEM204, COL7A1, TNNT2, ZNF81, PRUNE2, ZNF257, HAPLN4, SNAPC3, SIRT4, P3H1, CR1, GPR176, FAP, ZNF560, SLC5A3, ECRG4, UBTF, ZNF599, PDLIM4, ST14, ALG1, BCL11B, RHOBTB3, FOXL1, PCBD2, QNG1, SLC8A1, ZNF544, PAQR8, CH25H, DORIP1, ADAMTS16, RAB17, ZNF462, PPP1R3C, SC5D, LTAP1, ZNF12, DTX3L, CES1, CCDC92, IRAK3, CST1, MB21D2, LUM, IAH1, WDR41, LYN, CASP4, GALK2, MRAP2, ZNF836, SPIRE1, SMAD9, ADD2, SOBP, HHLA1, DTNA, PBK, HS3ST2, SULT1C4, CC2D2A, TSLIG2, TMEM187, ALG13, SPOPL, IMMT, USP48, MTDH, SLC2A13, NIPSNAP2, ACTN3, GPR155, XPO1, PURB, PEX11B, LOXL2, CARD19, BLZF1, CYP2S1, RFTN1, PPP2R1B, FGB, RAB23, FAT3, ACTRT3, COMMD8, UMPS, BACE2, GAP43, COL2A1, UHRF2, SLC2A10, IFT140, WWTR1, PCDH7, DNAJB9, SMPDL3B, GULP1, GCG, TCIM, CDKN1C, SLC7A1, SPRY1, HSPA14, CADPS2, GPNMB, RBM19, NOX4, MAMLD1, SCRN3, FLRT3, STON1, INSIG1, NAAA, GPR39, FZD10, SPTBN1, FBXL17, TOM1L2, TRAK2, COL6A3, KANK4, FBN1, BCLAF3, ZSCAN26, TGFB1I1, TENT5A, GJB2, UCKL1, RNF5, APOBEC3B, SLC25A46, CHN1, ZBTB41, FGFR1, GEMIN8, KIF5C, BIRC2, PDE8A, CDC6, ERAP2, PPAN, BCAP29, RRAS, CPE, HS1BP3, PSMG3, SYNE4, CNPY4, LPGAT1, CABLES1, RRP12, FAM169A, C1QTNF3, SLC39A13, SEC22A, G6PD, BFSP1, IGFBP3, P4HA1, DYNC1H1, STOML1, PRKAA2, APPBP2, KLF6, LRRFIP1, CYREN, FAM20C, TNRC18, CENPI, CACNA2D3, DCAF7, ASXL1, ZNF280D, NXPH2, NEK1, BNIP3L, HAPSTR1, PLA2R1, TIMP4, AMIGO2, PSME4, SYT13, SPIB, MORF4L2, RAVER2, EBF1, COL12A1, TPBG, ANXA1, WLS, DDX60, ARHGAP29, STON2, STPG1, SLC4A11, HEY1, LMAN1, VEGFC, SYMPK, TLCD1, TNFRSF10D, FST, BMP4, BBS2, ADAM9, CGN, DDR2, KLHL27, BHLHE41, GAS1, P4HA2, TMEM170B, ATOSB, MBD2, NETO2, ARHGDIB, COL3A1, LIN37, SLC1A5, RAP1A, BMP5, NPNT, MTMR11, SOX17, GATM, PLCE1, FKBP7, PDE10A, UPP1, ZNF251, NIPSNAP3A, HAPLN1, PCMTD1, SLC17A5, NTNG1, ARHGAP24, ARID5B, SLC30A1, SCG2, JCAD, NLRP2, TYK2, MTHFD2L, BTN3A2, COLEC12, CKLF, BCAR3, WIPF1, HOXC6, ARID3B, INSYN1, HPCAL1, PPM1A, PLSCR4, CNEP1R1, KCNMA1, ELL2, WIPI1, ADD3, HSF2, GPER1, APOLD1, DNAJB4, ALX1, RC3H1, PEAR1, GNAI1, TNFSF9, ADA, GJC1, AKT3, NTN4, ATF5, ANGPT2, EEF1AKMT3, ERGIC1, FAM8A1, RGCC, IL1R1, PEX2, PPFIBP1, ZFAND6, MON2, EID2B, LMNA, ETHE1, RCAN1, KCNJ2, MBD1, UXS1, VPS13C, ARB2A, YIPF5, LAD1, FOXP2, IFITM2, TMEM125, DOHH, SOX3, PCK2, SDR42E1, RDM1, NLRP12, ERO1A, LEPR, UBE2J1, LSM11, CSTPP1, TASOR2, NR5A2, GNS, PPARA, TFAP2A, RPL37, RNF170, MELTF, ACTR2, S100A14, CADM4, PTPRG, A2M, ARMCX3, AKAP10, ABR, PPP3CC, MMAA, EIF3M, PCDH19, EHD3, SCIN, NR4A2, SERTAD4, TNC, ZBTB2, DYNLT2B, ID2, CDKN2C, ETFRF1, CFAP300, IL15, AHNAK2, MAML3, LPL, GALC, DZIP1, PXDN, SESN3, LDHC, MCOLN3, TRMT6, ZCCHC24, STC1, TNFRSF8, NRCAM, ELK4, LYSMD2, TBC1D19, RNF213, PIK3R3, FRMD4B, NNT, OSBPL10, ANKRD50, SERPINF1, DOCK10, TNS1, MAP2K7, MXRA5, WWOX, DDIT4L, TESMIN, HOPX, OLFML2B, MDM4, HLA-E, NUP214, CUEDC2, SSR1, PTGIS, SRSF4, GLYATL1, SSH1, CD47, IRF2BP2, MIB1, AP1S1, KLHL24, NTM, TMEM45A, STK3, MMP14, COL4A1, CAST, CLN6, RFTN2, TACC1, FAM131C, TMUB2, GSTM1, DNASE1L1, RBMXL2, PRKCQ, NOVA1, F11R, SMIM43, TCEAL2, TWIST1, ERCC4, MYO19, RNASEL, HERPUD2, MAOA, EVA1C, USP3, ETV1, IGFBP4, TUBA4A, KHDRBS1, POLK, MMP2, SAP30L, SLC18B1, RPUSD4, GYPC, LOXL3, NLGN4X, SGIP1, PFKFB3, PRKCB, PNKD, IL32, ATP10D, ALG9, SCOC, CASK, KYNU, MEF2C, MAGI1, GABRB3, FBRSL1, WASHC3, ANKRD13C, EVI5, BAD, FBN2, TCFL5, HMGA2, BAG1, EIF3B, RNF144A, ZNF208, CREBRF, ARRDC4, PDGFRL, ITGA5, ARFGAP3, DIDO1, IL10RB, MAPK8, ARHGEF28, PTGER3, ZNF215, NR1I2, SNTB2, FBXL2, CHGA, ZNF654, FN1, DUSP1, L3MBTL1, GPSM1, FHDC1, CDK12, ZNF285, HOOK3, GABRA2, SLC67A1, CRISPLD2, AFF4, MYBBP1A, CD59, SLCO4C1, SLFN5, FAM20A, WSB1, HNRNPR, BCHE, CAB39L, RABEPK, GIT2, GNAS, SLC39A6, SMARCC2, BKGD, WIPF2, SAMD5, ELF3, SYTL4, HACD4, PPP4R2, PITPNC1, STAT2, ANGPTL4, FAM107B, CECR2, ANKH, EGR4, SPSB1, IKBIP, CFAP96, TCEA2, PSD3, SERPINB3, ZFP90, GASK1B, VAMP3, CXCL2, ZNF732, ECM1, ZNF274, SYNJ2, CAMK2D, AFG2A, FBXO4, SERPINB4, SLC38A4, TNFRSF11B, LYST, EPSTI1, ZNF195, DNALI1, RBM18, SCD5, SOX6, ARHGAP6, USP46, CCPG1, RBM17, RAB31, ADGRG2, FBXO32, TRPS1, COMTD1, APOA2, TWIST2, IFNAR1, FBXO28, CDH6, SLC26A6, TTC3, STRBP, GDPD1, NAV1, TXNIP, USP25, ESRP2, CLDN11, AMFR, SFPQ, PDZRN3, ICA1, PCBP2, PELO, GPM6A, LAMC1, CAV1, STAU2, IGDCC4, ATG7, ARHGAP9, PALLD, ACBD5, MIPOL1, LYAR, LGR5, CDH8, DAP, ANXA2, CNRIP1, RRS1, FNDC3B, SLC35D3, EGFR, MICA, CAPN2, EDN3, SOS1, CUL7, FOXQ1, IDH2, FOSB, ZCCHC7, KDELR2, KCTD18, EIF3C, BACE1, RGS4, KRT17, NUDT6, NECTIN3, CYP2R1, ELP5, CDK19, ELMOD1, C5, PAG1, FEM1A, POU6F1, DIRAS3, PACRGL, SLC9D1, LRP12, GSK3B, INSIG2, IFT81, TSC22D3, INHBE, RIT1, TICAM1, KDELR3, NIN, MXI1, RIN3, DAAM2, HSPB6, ACTA2, CCDC102B, DCAF12L1, TNFSF18, LCORL, PDE5A, HAS2, ZNF480, FAM89B, LPXN, KIF27, PHLDB2, ZNF503, CLNS1A, GPC4, FANK1, GATA3, DYNC1I1, CASP8, APPL2, ANK2, CLMN, FBXL4, NFYA, CHRNA5, TMX4, SQOR, BST2, PAPPA, ADTRP, FBLN2, SPATS2, CPED1, LAMB1, PXK, TENM4, RNF125, RNF14, NMRK2, FOXC1, DCBLD1, YEATS4, PRKCE, GAS2L3, KLF9, ZNF519, HMGCS1, BTN3A1, TSPAN5, KPNA5, SLC35A1, TBL2, UNC5C, FSTL5, WDR17, PLEKHA1, PIEZO2, SDCBP, ARAP2, POLR2L, EHBP1L1, DCAF8, RSPO2, ST6GALNAC5, HHAT, GSN, POLQ, EMILIN1, CPNE2, VMP1, CDH11, SAMD4A, SEL1L, TERF2, RNH1, SLC2A8, PHF20L1, IFI16, OLFML2A, CEP57L1, ALKAL2, CRYZL1, ZNF362
